Paper: PMC11845310
Gene lists read by software from the paper's tables and supplementary files (Rummagene). Names were converted to human gene symbols, whatever the organism studied; row order is not kept.

Column: ANSA-6-e70002-s002.pdf-14-Targets
Genes (19): CKB, EIF4E, FABP1, FDPS, GK, HMGCS1, HSP90AA1, IGF1R, LDHA, MAOB, MAP2K1, MAPK1, OAT, PGK1, PIK3CG, PYGL, PYGM, TLR4, TPI1

Column: ANSA-6-e70002-s002.pdf-14-Targets_1
Genes (19): C5, CCNA2, EIF4E, FABP1, FABP2, GSTP1, HSP90AA1, LCK, LYN, MAPK14, MTHFR, OAT, PGK1, PIK3CG, PRKAR1A, PTK2B, PYGL, TP53, TYMS

Column: ANSA-6-e70002-s002.pdf-15-RARB
Genes (16): ALDOA, BTK, CCNA2, CKB, FABP1, FDPS, HSP90AA1, MAOB, MAP2K1, MAPK14, PTK2B, PYCR1, PYGL, SAT1, TLR4, TYMS

Column: ANSA-6-e70002-s002.pdf-15-PRKACA
Genes (12): GART, HMGCR, HSP90AA1, LDHA, LYN, MAPK14, OAT, PPARA, PRKACA, PYGL, RARB, TLR4

Column: ANSA-6-e70002-s002.pdf-27-Targets
Genes (10): HSP90AA1, LDHA, MAOB, MAP2K1, MAPK1, MAPK14, OAT, PIK3CG, PYGL, TP53

Column: ANSA-6-e70002-s002.pdf-27-Targets_1
Genes (10): ALDOA, EIF4E, FABP1, IGF1R, LYN, PGK1, PPARA, PRKACA, TLR4, TYMS

Column: ANSA-6-e70002-s002.pdf-27-Targets_2
Genes (10): BTK, CCNA2, CKB, FDPS, LCK, MTHFR, PTK2B, RARB, SAT1, TPI1

Column: ANSA-6-e70002-s002.pdf-27-Targets_3
Genes (10): C5, FABP2, GART, GK, GSTP1, HMGCR, HMGCS1, PRKAR1A, PYCR1, PYGM

Column: ANSA-6-e70002-s002.pdf-32-Targets
Genes (13): AKR1B1, ALB, CCNA2, GSTP1, HSP90AA1, LDHA, MAP2K1, MAPK1, MAPK14, PPARA, TP53, TPI1, TXNRD1
